Gene lists read by software from the paper's tables and supplementary files (Rummagene). Names were converted to human gene symbols, whatever the organism studied; row order is not kept.

Genes (9): CCL2, CCL20, CCL26, CXCL10, CXCL12, CXCL16, CXCL9, IFIH1, IL15
Column: 41419_2020_2665_MOESM1_ESM.doc-2-Genes
Caption: °C. (The numbers of subjects used for each assay were listed in Supplementary Table **1**)  Supplementary Materials

Paper: PMC7293308
